Gene lists read by software from the paper's tables and supplementary files (Rummagene). Names were converted to human gene symbols, whatever the organism studied; row order is not kept.

Genes (37): ADAMTS18, AGT, CALB1, CBARP, CCDC28A, CD74, CFI, CIITA, COL5A3, ELMO3, ERBB3, GFAP, GIPC3, GJB6, HDAC10, HLA-DMA, HLA-DPA1, HLA-DRA, HLA-DRB1, HLA-DRB5, HTR2A, IDUA, KIFC2, LNP1, NRG2, NTRK2, OSBPL7, PDE4D, PDK3, PDZD2, PPCS, RGL3, SCNN1D, SELL, TMEM220, VAMP5, WHRN
Column: 41467_2020_16786_MOESM9_ESM.xlsx-DE_genes-genes
Caption: p-value < 0.05 and fold change more than 25% (Fig. 7c and Supplementary Data **6**)  Supplementary Data 6

Genes (1164): A2M, ABCA13, ABCB11, ABCC8, ABCG1, ABCG2, ABLIM1, ABTB3, ACER2, ACOT7, ACP3, ACSBG1, ACSS3, ACTG2, ACVR1, ADA2, ADAM11, ADAMTS1, ADAMTS10, ADAMTS4, ADAMTS5, ADAMTS7, ADAMTS9, ADCY8, ADCYAP1R1, ADGRA2, ADGRG6, ADGRL2, ADIRF, AEBP1, AFF2, AFF3, AGAP2, AGPAT2, AGT, AHR, AHRR, AIFM2, AKNAD1, ALPK2, ALPL, ANGPTL1, ANGPTL7, ANK2, ANKH, ANKRD34B, ANKRD65, ANKS1B, ANKUB1, ANO4, ANTXR2, APOBEC3B, APOL4, AQP1, ARAP2, ARAP3, ARHGAP18, ARHGAP19, ARHGAP21, ARHGAP24, ARHGAP26, ARHGAP28, ARHGAP29, ARHGEF3, ARHGEF4, ARID3A, ARL3, ARMC3, ASAP2, ASCL1, ASIC4, ASPHD1, ASS1, ATOH8, ATP10B, ATP13A4, ATP1A2, ATP2B2, ATP8A1, B2M, B4GALNT3, B4GALNT4, BASP1, BCAN, BCAP31, BDH1, BEGAIN, BEST3, BMF, BMP2, BMPR1B, BTN3A3, C10orf90, C11orf87, C1QTNF3, C1RL, C1orf115, C1orf198, C6orf141, C7orf57, CA2, CA8, CACNA1D, CACNA1G, CACNA1H, CACNG5, CACNG8, CADPS, CADPS2, CALD1, CAMK2A, CAMK2B, CAMTA1, CAPS, CARMIL1, CASKIN1, CASP4, CASP7, CASZ1, CBLN1, CBR1, CCDC136, CCN4, CCNO, CD24, CD248, CD274, CD34, CD44, CD74, CD82, CDC42EP3, CDC42EP5, CDH11, CDH13, CDH19, CDH22, CDH24, CDH5, CDH6, CDK18, CDKL5, CDKN2C, CDO1, CELSR1, CELSR3, CENPV, CFAP100, CFAP73, CFAP91, CFH, CFI, CGAS, CHADL, CHD3, CHGB, CHI3L1, CHI3L2, CHN2, CHRD, CHRDL1, CHRNA9, CHST14, CHST6, CHST7, CHST8, CHSY3, CIBAR2, CILP, CIMIP5, CLEC2B, CLGN, CLIC4, CLMN, CLSTN3, CMIP, CMKLR1, CMYA5, CNKSR2, CNNM1, CNTN2, COCH, COL11A1, COL1A1, COL1A2, COL22A1, COL25A1, COL26A1, COL2A1, COL3A1, COL4A1, COL5A1, COL6A3, COL7A1, COLGALT2, CPE, CPNE2, CPNE8, CPQ, CPT1C, CPVL, CPXM1, CRABP1, CRACD, CREM, CRISPLD1, CROCC, CSDC2, CSGALNACT2, CSMD3, CSRP1, CTNNA2, CTSZ, CXADR, CXCL12, CXCL16, CYP1B1, CYTL1, DAB2, DCC, DCN, DDAH1, DDIT4, DDN, DDR2, DDX3Y, DDX60L, DERL3, DGKB, DGKG, DHCR24, DIO2, DIPK1B, DIRAS2, DIRAS3, DKK1, DLG2, DLG5, DLL1, DLL3, DLX1, DLX2, DLX5, DMD, DMRTA2, DNAH10, DNAH14, DNAH5, DNAH6, DNAH9, DNAJA4, DNM3, DNMBP, DOK5, DPP10, DPP4, DPP6, DPYSL3, DRC1, DSCAML1, DTX4, DUSP7, DYNLT5, EBF3, ECE1, ECHDC2, ECM1, ECRG4, EDA2R, EDNRA, EDNRB, EEF1A2, EFEMP1, EFEMP2, EFHC2, EFNB3, EGF, EGFL7, EGLN3, EGR2, EIF1AY, ELAPOR2, ELAVL2, ELN, ELOVL2, EMILIN1, EMILIN2, EML2, EML6, ENKUR, ENO1, ENPP3, ENPP4, EPAS1, EPB41L4A, EPHA7, EPHB1, EPOP, ERBB4, ERICH3, ERMN, EYA1, EYA2, EYA4, F11R, F2RL2, F8, FA2H, FABP5, FAM131B, FAM13A, FAM167A, FAM171A1, FAM222A, FAM241B, FAM24B, FAM43A, FAM53B, FAM78B, FAP, FAT2, FAT3, FAT4, FBLN1, FBN2, FCMR, FEZF1, FGF11, FGF13, FGF14, FGFBP3, FGFR2, FHAD1, FHOD1, FHOD3, FIBCD1, FILIP1L, FLG, FLNB, FLNC, FMN1, FN1, FNDC4, FOCAD, FOLH1, FOXC2, FOXD1, FOXF1, FOXP2, FRAS1, FREM1, FXYD7, FZD2, FZD6, FZD8, GABRA3, GABRA5, GABRQ, GADD45G, GAL, GAL3ST3, GAL3ST4, GALNT12, GALNT13, GALNT17, GALNT18, GALR1, GAP43, GARNL3, GAS1, GAS7, GASK1B, GATM, GBP3, GBX2, GCH1, GCSH, GDF5, GDPD5, GEM, GJA1, GJA3, GLB1L2, GLI2, GLI3, GLIPR2, GLIS1, GLUD1, GNAO1, GOLGA8A, GPER1, GPR139, GPR158, GPR17, GPR88, GPX3, GPX8, GRB14, GRHPR, GRIA3, GRIA4, GRID1, GRIK2, GRIN2A, GRK5, GSE1, GSN, GSTT1, GUCY1A1, GULP1, GYPC, H1-0, H6PD, HACD4, HAP1, HAPLN1, HAPLN4, HAS3, HDAC9, HEBP2, HECW2, HES6, HEXA, HFE, HGF, HHAT, HHIP, HHIPL2, HIC1, HK1, HKDC1, HLA-A, HLA-B, HLA-C, HLA-DPA1, HLA-DPB1, HLA-DRA, HLA-DRB1, HLA-DRB5, HLA-F, HMCN1, HMX1, HNMT, HNRNPF, HOXA13, HOXA2, HOXA4, HOXA7, HOXB2, HOXB3, HOXB4, HOXB7, HOXD10, HOXD3, HOXD9, HRH2, HS3ST3A1, HS3ST3B1, HS6ST2, HSBP1, HSPA12A, ICAM1, ICAM5, ICOSLG, ID1, ID2, ID3, IDNK, IFI44L, IFITM1, IFITM3, IFT172, IGDCC3, IGDCC4, IGFBP1, IGFBP3, IGFBP5, IGFBP7, IGFBPL1, IGFN1, IGSF21, IL13RA2, IL1R1, IL1RAP, IL20RA, IL33, IL34, IL7R, IMPA2, INA, INKA1, INPP4B, INPP5D, INPP5F, IRAG1, ISLR, ITGA2, ITGA4, ITPR3, KAZN, KCNB1, KCNC1, KCNC3, KCNF1, KCNG1, KCNH4, KCNJ8, KCNK10, KCNK9, KCNMA1, KCTD12, KDM5D, KDR, KIAA0040, KIAA1217, KIF26A, KIF7, KLHL29, KLRC2, KLRC3, KLRC4, L1CAM, L3MBTL4, LAMA2, LAMB3, LAMP3, LAPTM5, LBH, LCAT, LCP1, LDB2, LDHA, LDLRAD4, LEF1, LFNG, LGI1, LHFPL3, LIAT1, LIPA, LIPG, LIX1, LMO1, LMO2, LMO3, LONRF2, LOXL1, LPAR1, LPAR6, LPL, LRATD2, LRFN5, LRP4, LRRC10B, LRRC17, LRRC34, LRRK2, LRRN1, LRRN2, LTBP1, LUM, LYPD6B, LYST, LZTS1, MAB21L1, MACROH2A2, MAGEH1, MAGEL2, MAL, MALRD1, MAMDC2, MAML3, MAMLD1, MAN2C1, MAOB, MAP1B, MAP2K5, MAP7, MASP1, MAST4, MBP, MCF2L, MCTP1, MDFI, MDFIC, MDGA2, ME1, MECOM, MED12L, MEF2C, MEGF10, MEGF11, MEIS2, MEOX2, MFAP4, MFNG, MFSD6, MGMT, MGP, MGST1, MICA, MID2, MIPOL1, MLLT3, MLPH, MME, MMP1, MMP11, MMP14, MOXD1, MR1, MRAS, MT1E, MT2A, MT3, MTCL1, MTLN, MTTP, MYBPHL, MYH14, MYO16, MYO1B, MYO5B, MYOM2, NABP1, NALF1, NCAN, NCK2, NCR3LG1, NDN, NEBL, NECTIN1, NECTIN4, NEDD4L, NEFL, NEGR1, NET1, NETO1, NEURL1B, NEXMIF, NFAM1, NFATC1, NFATC4, NFE2, NGFR, NHERF1, NIBAN1, NIM1K, NKAIN3, NKAIN4, NKX2-5, NLGN4Y, NMNAT3, NNMT, NOG, NOS2, NPAS2, NPHP4, NPNT, NPTX2, NPTXR, NPY1R, NR2E1, NR2F2, NR5A1, NRBF2, NREP, NRG1, NRGN, NRXN1, NRXN3, NSDHL, NSUN7, NT5DC1, NTN3, NTN4, NTRK1, NTRK2, NUDT14, NXPH1, NXT2, NYNRIN, OAF, OAS1, OAS2, OGA, OGFOD1, OLFM1, OLFM2, OLFML3, OLIG1, OLIG2, OMD, OMG, OPCML, OPN5, OPRD1, OTOF, OTP, OTX1, OXTR, P2RY1, PADI3, PAK1, PAK3, PALLD, PAM, PARK7, PAX3, PAX6, PCDH1, PCDH15, PCDH18, PCDH20, PCDH8, PCDHA1, PCDHA10, PCDHA13, PCDHA2, PCDHA3, PCDHA9, PCDHB12, PCDHB13, PCDHB14, PCDHB2, PCDHB3, PCDHB4, PCDHB6, PCDHB7, PCDHB9, PCDHGA10, PCDHGA11, PCDHGB2, PCDHGB6, PCDHGB7, PCDHGC3, PCGF5, PCOLCE, PCSK2, PCSK5, PDE1C, PDE3A, PDE5A, PDGFRB, PDLIM1, PDLIM4, PDLIM5, PDP1, PDZD2, PEG10, PFKFB3, PGAP4, PGBD5, PGGHG, PGM5, PHEX, PIK3R1, PITX1, PIWIL4, PKIB, PLA2G4A, PLAGL1, PLCB1, PLCB4, PLCH1, PLCH2, PLD5, PLEKHG1, PLEKHG4B, PLP2, PLPP2, PLPP4, PLPPR1, PLPPR3, PLPPR4, PLSCR4, PLXDC2, PLXNA1, PLXNA2, PLXNC1, PMAIP1, PNPLA4, PODXL, POLR2J2, POU4F1, PPARGC1B, PPCS, PPL, PPM1H, PPP1R14C, PPP1R16B, PPP1R17, PPP1R1B, PPP1R1C, PPP1R9A, PPP2R2C, PRDM1, PRDM8, PREX2, PRICKLE1, PRICKLE3, PRIMA1, PRKCB, PRKX, PROCA1, PROX1, PRRG3, PRRX1, PRSS12, PRSS33, PRTFDC1, PRX, PRXL2B, PSD, PSPH, PTCHD4, PTGIS, PTH1R, PTK2B, PTP4A3, PTPDC1, PTPN3, PTPN5, PTPRE, PTPRJ, PTPRM, PXDNL, PYGL, PYROXD2, QNG1, RAB11FIP1, RAB27B, RAB3IL1, RAB6B, RADX, RANBP3L, RAP1GAP2, RARB, RASD1, RASL10B, RBBP7, RBM38, RBMS3, RBP1, RBPMS, RCAN2, RCAN3, REC8, REEP1, RENBP, RER1, RGN, RGS10, RGS22, RGS3, RGS4, RGS6, RGS8, RHBDF2, RHOBTB3, RHOU, RIBC2, RIC3, RIMBP2, RIMKLA, RIMS2, RIPOR2, RIT2, RLBP1, RNF128, RNF149, RNF150, RNF217, ROBO1, ROR2, RORA, RORB, RPE65, RPGR, RPH3A, RPL10, RPL22, RPL22L1, RPL39, RPS24, RPS4Y1, RPS6, RPS6KA3, RRM2B, RTL8A, RTN1, RUBCNL, RWDD2B, S1PR1, SALL4, SAMD11, SAMD14, SAMD9, SAMD9L, SCAND3, SCARA3, SCARB2, SCG2, SCG5, SCN2B, SCN4B, SCRG1, SCUBE2, SDC2, SDSL, SECTM1, SEL1L3, SEMA3A, SEMA3C, SEMA3F, SERINC2, SERPINA3, SERPINI1, SERPINI2, SERTAD4, SFRP1, SFRP2, SFXN4, SGCE, SGIP1, SH2D4A, SH3BGRL2, SH3TC2, SHANK1, SHH, SHISA6, SHISA7, SIM2, SIPA1L3, SKAP2, SLC16A4, SLC16A7, SLC16A9, SLC18A1, SLC18B1, SLC1A1, SLC1A2, SLC24A3, SLC25A5, SLC27A1, SLC27A3, SLC29A4, SLC33A2, SLC35F2, SLC35G2, SLC36A1, SLC38A1, SLC44A5, SLC45A1, SLC45A3, SLC47A2, SLC4A10, SLC4A11, SLC4A3, SLC4A7, SLC6A11, SLC6A16, SLC6A2, SLC7A11, SLC7A5, SLC9A5, SLC9A7, SLCO1C1, SLCO2A1, SLCO3A1, SLCO4A1, SLCO5A1, SLFN11, SLFN5, SLIT2, SLITRK1, SMAD9, SMOC1, SMS, SNAI2, SNED1, SNN, SNTB1, SNX10, SOCS1, SOCS2, SOCS3, SORCS2, SORCS3, SOX1, SOX13, SOX4, SOX8, SP8, SP9, SPEF1, SPOCK2, SPRED3, SPRN, SPSB4, SPTLC3, SRCIN1, SRRM3, SSC5D, ST6GALNAC2, ST8SIA2, ST8SIA3, ST8SIA4, ST8SIA5, STAG2, STC1, STEAP1B, STEAP3, STOM, STON2, STPG1, STRA6, STXBP5L, STXBP6, SULT1C4, SVIP, SYT14, TACR1, TAF1, TAFA5, TAMALIN, TBX15, TBX3, TBX5, TC2N, TCF7L2, TCIM, TCN2, TEKT1, TENM1, TENM2, TENM3, TENM4, TESC, TEX15, TFAP2B, TFPI2, TFRC, TGFBI, TH, THNSL2, THRB, THSD7A, TKTL1, TLR3, TMC6, TMC7, TMCO6, TMEM100, TMEM123, TMEM132B, TMEM132E, TMEM144, TMEM158, TMEM163, TMEM200A, TMEM201, TMEM47, TMEM54, TMEM59L, TMEM98, TMIE, TMOD1, TMPRSS5, TMTC2, TNFRSF10B, TNFRSF10D, TNFRSF11B, TNFRSF1B, TNFRSF21, TNR, TOR4A, TOX, TOX3, TP53I11, TP73, TPBG, TPM1, TPPP3, TRAF1, TRH, TRIB3, TRIM2, TRIM22, TRIM4, TRIM5, TRIM55, TRIM8, TRIP6, TRNP1, TSHR, TSHZ2, TSHZ3, TSPAN11, TSPAN12, TSPAN3, TSPAN4, TSPAN7, TSPYL5, TUBA4A, TUBB4A, TUBB6, TUSC1, TVP23A, TWIST1, TWIST2, UBE2QL1, UBQLNL, UBTD1, ULBP1, UNC5B, UNC5D, USP51, USP9Y, UTY, VASH2, VASN, VAX1, VCAM1, VEPH1, VGF, VIPR1, VSNL1, VSTM2B, VWDE, VXN, WBP2NL, WDR86, WFDC1, WNK3, WNT1, WNT10B, WNT5A, WNT7A, WRAP73, WSCD1, YAP1, ZC3HAV1L, ZDBF2, ZDHHC2, ZDHHC23, ZDHHC9, ZFP69, ZFY, ZIC2, ZIC4, ZIC5, ZMAT3, ZNF106, ZNF135, ZNF214, ZNF391, ZNF423, ZNF521, ZNF560, ZNF618, ZNF662, ZNF713, ZNF853, ZSCAN1
Column: 41467_2020_16786_MOESM8_ESM.xlsx-DEGs_448-559-gene
Caption: published48,49 human GSC lines derived from patient tumors. Two classical/proneural lines were chosen—GSC line **5**  Supplementary Data 5

Genes (1582): A2M, ABCA1, ABCA3, ABCA6, ABCB1, ABCB4, ABI3BP, ABLIM3, ABTB3, ACBD3, ACE, ACER2, ACKR1, ACOT1, ACP3, ACSBG1, ACSL5, ACTG2, ACTN4, ADA, ADA2, ADAM23, ADAM33, ADAMTS1, ADAMTS10, ADAMTS13, ADAMTS14, ADAMTS16, ADAMTS4, ADAMTS6, ADAMTSL1, ADAMTSL3, ADARB1, ADCY2, ADCY7, ADCY8, ADGRA2, ADGRB1, ADGRB3, ADGRL2, ADGRV1, ADHFE1, ADM2, ADRA1B, AEN, AHR, AIF1L, AK4, AK7, AKAP3, AKAP6, AKIRIN2, AKR1B10, ALDH1A1, ALDOC, ALG1, ALS2CL, AMBP, AMH, AMIGO2, AMPH, ANAPC13, ANGPT1, ANGPTL1, ANGPTL2, ANK1, ANKK1, ANKLE1, ANKRD1, ANKRD18A, ANKRD34B, ANOS1, ANPEP, ANTXR2, AOX1, AP1S3, APBA2, APC2, APCDD1, APCDD1L, APELA, APOD, APOL3, APOL6, ARAP2, ARF1, ARFGEF3, ARHGAP20, ARHGAP24, ARHGAP28, ARHGEF35, ARHGEF37, ARHGEF5, ARHGEF9, ARID3B, ARL15, ARL9, ARSF, ARSI, ASCL1, ASTN1, ATOH8, ATP10A, ATP13A2, ATP1B1, ATP2B2, ATP6V1G2, ATP8A1, ATP8B1, AXL, AZGP1, B3GALT2, B3GALT5, B3GNT7, B4GALT6, BAALC, BAIAP2L1, BANK1, BATF2, BAX, BBC3, BCAS4, BCAT1, BCAT2, BCHE, BDH1, BDKRB2, BDNF, BEAN1, BEGAIN, BEND6, BGN, BMAL1, BMAL2, BMP5, BMP6, BMP8B, BMPER, BNIP3L, BRI3BP, BRINP2, BRINP3, BROX, BST1, BST2, BTC, BTG1, C11orf71, C11orf87, C12orf75, C15orf62, C19orf47, C1QL3, C1QL4, C1R, C1S, C1orf115, C1orf94, C2, C2orf80, C3, C3orf18, C4BPA, C5orf63, C6orf52, CABIN1, CABLES1, CABP7, CACNA1C, CACNB2, CACNG7, CADM3, CADPS, CALB1, CALCRL, CALHM5, CAMK2N2, CAMSAP3, CAPN5, CAPS2, CARD11, CASP1, CASS4, CASZ1, CAVIN3, CBLB, CBLN2, CBR1, CCDC102B, CCDC125, CCDC14, CCDC160, CCDC191, CCDC88C, CCDC9B, CCND1, CCND2, CCNE1, CCNO, CCR10, CD180, CD1D, CD248, CD38, CD40, CD70, CD74, CD83, CDC42BPA, CDCP1, CDH10, CDH11, CDH13, CDH15, CDH3, CDH5, CDK5R1, CDK5R2, CDKN1A, CDKN2A, CDKN2B, CDS1, CEACAM19, CEBPD, CELF2, CELSR3, CEND1, CFAP91, CFB, CHI3L1, CHI3L2, CHL1, CHN1, CHRDL1, CHRM3, CHRNA1, CHRNA7, CHRNA9, CHST1, CHST2, CHST8, CHURC1, CITED4, CLDN1, CLDN10, CLDN23, CLDN3, CLEC11A, CLEC2B, CLEC4F, CLGN, CLIC6, CLMP, CLN5, CLRN1, CLSTN2, CLU, CMBL, CMTM5, CMTM7, CMTM8, CNIH3, CNNM1, CNR1, CNRIP1, CNTNAP1, COBL, COL12A1, COL19A1, COL1A2, COL21A1, COL22A1, COL25A1, COL3A1, COL4A1, COL4A2, COL4A5, COL4A6, COL5A1, COL5A3, COL6A3, COL7A1, COL8A1, COLEC12, COLGALT2, COQ8A, COX7B2, CP, CPA4, CPA6, CPE, CPED1, CPNE5, CPNE8, CPPED1, CPVL, CRABP1, CRACDL, CREB3L1, CRISPLD2, CRYAB, CSF1, CSGALNACT1, CTF1, CTNNA2, CTNND2, CTSK, CTSO, CTSZ, CTTNBP2, CTXND1, CUBN, CXCL1, CXCL11, CXCL12, CXCL14, CXCL2, CXCL3, CXCL5, CXCL6, CXCL8, CXXC5, CYB561A3, CYBRD1, CYFIP2, CYP24A1, CYP2C8, CYP39A1, CYP46A1, CYRIA, CYTL1, DAAM1, DACH1, DCHS1, DDB2, DDIT4, DDR2, DDX3Y, DEMA1, DENND2C, DENND2D, DEPTOR, DGKB, DHRS4, DIRAS1, DIRAS3, DISP1, DISP2, DKK2, DKK3, DLC1, DLG3, DLL3, DLX5, DMBT1, DMD, DMGDH, DMRT2, DMTN, DNAH14, DNAH7, DNAH9, DNAI3, DNAI4, DNAL4, DNER, DOC2A, DOCK10, DOCK11, DOCK3, DOCK4, DOCK5, DOK6, DOK7, DPPA4, DPT, DPYD, DPYSL2, DRAXIN, DRC11, DRD2, DRP2, DSC2, DSE, DSG2, DUSP8, DYSF, DZIP3, ECHDC2, ECHDC3, ECM2, EDA2R, EDN2, EDNRA, EDNRB, EEF1A2, EFNA5, EFR3B, EGFL7, EGLN3, EGR2, EGR3, EHBP1L1, EIF1AY, EIF1B, ELFN1, ELMO1, ELMOD1, ELOVL2, ELOVL7, EMID1, EMILIN1, EMILIN2, EML5, EMP1, ENDOD1, ENG, ENHO, ENPP4, ENPP5, EPB41L1, EPB41L3, EPHA2, EPHA4, EPHX1, EPHX4, EPS8L1, ERAP2, ERBB2, ERC2, ERCC2, ERICH3, ERMP1, ESRRG, ETNPPL, EXO5, EXPH5, EYA1, EYA4, F11R, F13A1, FAIM2, FAM107A, FAM167A, FAM20A, FAM221A, FAM241A, FAM43A, FAM89A, FAP, FAT4, FAXDC2, FBLN2, FBLN5, FBXL16, FBXO32, FCGBP, FDXR, FERMT1, FETUB, FEZF1, FGF11, FGF13, FHIP1A, FHIT, FIBCD1, FIGNL2, FJX1, FLG, FLI1, FLNC, FLRT3, FMN1, FMOD, FN1, FN3K, FNDC1, FNDC10, FOS, FOXA1, FOXC2, FOXF1, FOXL1, FOXN3, FOXP1, FOXP2, FOXQ1, FRAS1, FREM1, FREM2, FRMD3, FRMPD4, FRY, FSIP2, FSTL1, FSTL3, FSTL5, FTH1, FUOM, FUT8, FUT9, FXYD1, FXYD5, FXYD7, FZD1, FZD7, FZD8, G0S2, GABBR2, GABRG3, GADD45G, GALNT13, GALNT17, GALNT18, GALNT6, GAP43, GAREM1, GAS2, GAS7, GASK1A, GASK1B, GATA3, GATA4, GATA6, GATM, GBGT1, GBP3, GBP4, GCH1, GCHFR, GDAP1, GDF15, GDF5, GDF6, GDNF, GDPD2, GFAP, GFPT2, GGT5, GJA1, GJA3, GJB2, GLB1L2, GLDN, GLI2, GLIS1, GLIS3, GLMP, GLRA2, GLRX, GLS2, GLYATL2, GMPR2, GMPS, GNAI1, GNAO1, GNG2, GNG4, GNG7, GOLGA7B, GPI, GPM6A, GPM6B, GPNMB, GPR160, GPR162, GPRASP1, GPRC5A, GPRC5B, GPX1, GRAMD1B, GREB1L, GRHL3, GRIA1, GRIA2, GRIA3, GRID1, GRIK5, GRK3, GSC, GSN, GSTT1, GSX2, GUK1, GYPC, H2AC6, H2AJ, H2BC12, H2BC21, H2BC5, HAND2, HAPLN3, HAS3, HEBP1, HERC5, HES2, HES4, HES5, HEY1, HGF, HGFAC, HHIP, HK2, HKDC1, HLA-DMA, HLA-DMB, HLA-DOA, HLA-DOB, HLA-DPA1, HLA-DPB1, HLA-DQA1, HLA-DQA2, HLA-DQB1, HLA-DRA, HLA-DRB1, HLA-DRB5, HLF, HMCN1, HMGA2, HMGCLL1, HMOX1, HMX1, HNF4G, HNMT, HOXA4, HOXA5, HOXB13, HOXB2, HOXB4, HOXB6, HOXB7, HOXB8, HOXB9, HOXC10, HOXC11, HOXC13, HOXC9, HOXD3, HOXD8, HPS1, HPS4, HRAS, HRH1, HRNR, HS3ST1, HS3ST3A1, HS3ST5, HSD17B3, HSD17B8, HSPA1A, HSPA1L, HSPA4L, HSPB6, HSPB8, HTR1D, HTR2A, HVCN1, HYDIN, ICAM1, ICOSLG, ID1, ID2, ID3, IER5, IFFO2, IFI16, IFIT1, IFIT2, IFITM1, IFITM10, IFITM2, IFNLR1, IGF1, IGF2BP2, IGFBP7, IGSF9B, IL11, IL18, IL1R1, IL22RA1, IL32, IL34, IL4R, IL6, IL7, ILDR2, INA, INPP5D, INSM1, INSYN2A, INSYN2B, INTU, IQCB1, IQCK, IRAK3, IRF9, IRGQ, IRS1, IRX2, ITGA1, ITGA3, ITGA9, ITGAM, ITGB2, ITGB3, ITGB5, ITGBL1, ITPKB, ITPRIPL1, JAG1, JAKMIP3, JAM2, JCAD, JDP2, JUNB, KALRN, KAZN, KCNB1, KCNE4, KCNH2, KCNJ10, KCNJ16, KCNJ6, KCNK1, KCNK10, KCNK13, KCNN3, KCNT2, KCTD12, KCTD15, KCTD4, KDELR3, KDM5D, KDR, KHDC1, KIAA0040, KIF1A, KIF1C, KIF21B, KIF6, KIT, KLC2, KLC3, KLF11, KLF12, KLHL14, KLHL5, KLHL9, KRABD1, KRT16, KRT80, KRTAP5-1, KSR1, KYAT1, L1CAM, LAMA2, LAMA4, LAMP5, LANCL3, LAPTM5, LARGE1, LARGE2, LBH, LBR, LCN2, LCP1, LDHD, LGALS12, LGALS9, LGI4, LHFPL4, LHPP, LHX2, LHX6, LIAT1, LIF, LIPG, LIPH, LIX1, LMCD1, LMO3, LMOD1, LNX1, LOC391322, LOC728392, LONRF2, LPAR1, LPAR6, LPCAT2, LPL, LRATD2, LRIT3, LRP1B, LRRC17, LRRC2, LRRC4, LRRC4B, LRRC4C, LRRC75B, LRRC8B, LRRC8C, LRRCC1, LRRN1, LRRN4CL, LSAMP, LSP1, LSR, LTF, LTK, LUM, LY96, LYPD6, LYPLAL1, LZTS1, MACF1, MACIR, MAFA, MAFK, MAGEC1, MAGEC2, MAGEH1, MAGI2, MAL, MAL2, MALL, MALRD1, MAMDC2, MAP3K1, MAP3K9, MAPK10, MAPK8IP2, MARVELD2, MB21D2, MBOAT7, MBP, MCF2L, MCOLN2, MCOLN3, MCTP1, MDM2, ME1, MEF2C, MEGF10, MEGF11, MEIS1, MEIS2, METTL27, MFAP5, MFNG, MGAM, MGAT4A, MGAT5, MGMT, MGP, MGST1, MIA3, MICAL2, MINAR1, MINDY1, MKX, MMP11, MMP14, MMP16, MMP19, MMP2, MMP24, MMRN1, MNX1, MOB3B, MPP3, MPP7, MRAP2, MRAS, MRC2, MRGPRF, MRPS12, MSC, MT1F, MT1M, MT1X, MT2A, MT3, MTAP, MTMR8, MUC13, MUC16, MUC6, MUSK, MXRA5, MYB, MYBPC1, MYCN, MYEOV, MYL12A, MYL9, MYLK, MYO1B, MYO1C, MYO1D, MYO7A, MYOF, MYOM2, MYRF, NAA11, NAAA, NAALADL2, NANS, NAP1L3, NCOA1, NCR3LG1, NDN, NDST4, NECTIN1, NECTIN4, NEGR1, NEIL3, NEK11, NELL1, NELL2, NETO1, NEURL1B, NEUROD1, NEUROG2, NEXN, NFASC, NFATC4, NFIX, NFKBIB, NGFR, NHERF2, NHLRC4, NHSL3, NID1, NIPA1, NIPAL1, NIPAL3, NKX2-1, NKX2-5, NKX2-8, NLGN1, NLGN3, NLGN4Y, NMUR2, NNMT, NOL6, NOS2, NOTCH3, NOVA1, NPIPA5, NPNT, NPPB, NPR2, NPTXR, NQO1, NR0B1, NR2E1, NR2F1, NR2F2, NR3C2, NR5A2, NRCAM, NREP, NRG1, NRIP1, NRIP3, NSG1, NT5DC3, NT5E, NTNG1, NTNG2, NTRK2, NTSR1, NUP133, NUP62CL, NUPR1, NXPH2, OAS2, OASL, OBSCN, ODAD2, OLFM1, OLFM2, OLIG1, OLIG2, OPCML, OPLAH, OPRL1, P2RX6, P2RY2, P3H2, P4HA3, PADI2, PALM2AKAP2, PAPPA, PAPPA2, PAQR5, PARD6G, PARM1, PARP9, PAX3, PAX8, PBLD, PBX1, PCBP3, PCDH1, PCDH17, PCDH18, PCDH19, PCDH20, PCDH7, PCDH9, PCDHB12, PCDHB15, PCDHB2, PCDHB3, PCDHB5, PCDHGA10, PCDHGA7, PCDHGA9, PCDHGB1, PCDHGC3, PCDHGC4, PCDHGC5, PCLO, PCOLCE, PCSK1, PCSK1N, PCSK5, PCSK6, PDE10A, PDE3A, PDE3B, PDGFA, PDGFD, PDGFRB, PDIA5, PDK4, PDLIM1, PDLIM4, PDPN, PDZD2, PDZD4, PEAR1, PEG10, PEG3, PERP, PFKP, PGAP1, PGAP4, PGM5, PGPEP1, PHACTR1, PHACTR2, PHLDA2, PHLDA3, PI15, PID1, PIDD1, PIEZO2, PIK3C2B, PIK3R1, PIP5K1B, PIPOX, PITX1, PITX2, PKDCC, PKP2, PLA2G6, PLA2R1, PLAAT4, PLAAT5, PLAT, PLAUR, PLCB1, PLCD4, PLD5, PLEKHA6, PLEKHG4, PLEKHH1, PLEKHS1, PLIN2, PLP1, PLPP4, PLPP7, PLPPR1, PLPPR5, PLS1, PLXDC2, PLXNA2, PLXNB1, PLXNC1, PNKP, PNMA2, PODN, POLD1, POLE4, PORCN, POU4F1, PPFIA2, PPFIA4, PPFIBP2, PPM1H, PPP1R3C, PPP2CB, PPP4R4, PRDM16, PRDM8, PRELID2, PRICKLE1, PRIMA1, PRKAA2, PRKCQ, PRKD1, PRKX, PROM1, PROS1, PRPH, PRR16, PRRX1, PRSS12, PRSS21, PRSS3, PRSS35, PRUNE2, PSD3, PSG4, PTCHD1, PTCHD4, PTEN, PTER, PTGDS, PTGER4, PTGFR, PTGS1, PTK2B, PTPDC1, PTPN3, PTPRG, PTPRN, PTPRN2, PTPRO, PTX3, PVR, PXYLP1, PYCR2, PYGB, QNG1, QPCTL, QPRT, RAB11FIP1, RAB3GAP2, RAB3IL1, RAB42, RAB44, RAB6B, RABL3, RAC2, RAD51AP2, RADIL, RANBP3L, RAP1GAP2, RAP2B, RAPGEF5, RARRES1, RASA4, RASD1, RASGEF1C, RASGRF2, RASL11B, RASSF10, RASSF6, RBFOX1, RBM11, RBM47, RBP7, RCAN2, RCAN3, RCCD1, RCL1, RCOR2, RDH13, REC8, REEP2, REPS2, RFLNB, RFTN1, RFX4, RFX8, RGMA, RGMB, RGS12, RHOB, RHOU, RHPN2, RIMBP2, RIMKLA, RIMS2, RIN3, RIPOR3, RNF112, RNF149, RNF187, ROBO2, ROM1, ROR1, RORB, ROS1, RPL22L1, RPL28, RPP25, RPS16, RPS19, RPS27L, RPS4Y1, RPS6KA6, RRAD, RRM2B, RTL5, RTN1, RUNDC3B, RYR3, S100B, SACK1C, SACK1G, SALL1, SALL4, SAMD12, SAMD3, SAMSN1, SARDH, SCN1A, SCN2A, SCN3A, SCN4B, SCN8A, SCN9A, SCRG1, SCUBE3, SDC3, SDK2, SEC14L1, SEC31B, SELENBP1, SELP, SEMA3C, SEMA3D, SEMA3E, SEMA5A, SERPINA1, SERPINA3, SERPINB1, SERPINE1, SERPINF1, SERPINH1, SERTAD1, SERTAD4, SESN1, SESN3, SEZ6L, SFN, SFRP1, SFRP2, SGCE, SGK2, SH3BP5, SH3RF2, SH3TC1, SHB, SHC3, SHF, SHROOM2, SIAH3, SIGIRR, SIK1, SINHCAF, SIPA1L3, SIRPA, SLC12A7, SLC12A8, SLC16A10, SLC16A2, SLC16A3, SLC16A7, SLC18A1, SLC1A1, SLC1A3, SLC22A3, SLC25A10, SLC25A18, SLC25A19, SLC25A27, SLC25A33, SLC27A6, SLC29A2, SLC2A11, SLC2A12, SLC2A5, SLC30A3, SLC35A5, SLC35B3, SLC38A3, SLC38A4, SLC39A4, SLC39A8, SLC40A1, SLC44A3, SLC45A3, SLC46A3, SLC47A1, SLC4A10, SLC4A4, SLC52A1, SLC5A10, SLC66A3, SLC6A6, SLC7A11, SLC7A14, SLC7A8, SLCO2A1, SLCO4A1, SLIT2, SLIT3, SLITRK1, SLITRK2, SLITRK5, SLITRK6, SLPI, SNAI1, SNAI2, SNAP25, SNAP47, SNED1, SNN, SNRPN, SNTB1, SNTG1, SOCS2, SOD2, SOD3, SORBS1, SORBS2, SORCS3, SORL1, SOX3, SOX6, SOX8, SP140, SPARCL1, SPATA18, SPEF2, SPHKAP, SPINT1, SPOCD1, SPOCK2, SPON2, SPTSSA, SRP9, SRPX, SSC5D, ST13, ST6GALNAC2, ST6GALNAC5, ST8SIA1, ST8SIA5, STAC, STAG3, STAT2, STC2, STIM2, STK26, STMN2, STMN3, STON2, STPG1, STRA6, STX1A, STXBP6, SUSD5, SVEP1, SYCE3, SYDE2, SYK, SYNC, SYNDIG1, SYNGR2, SYNM, SYP, SYT1, SYT12, SYT14, SYT16, SYT17, TACSTD2, TAGLN3, TBC1D9, TBX15, TBX2, TBX3, TBX5, TCF12, TCF4, TCIM, TCN2, TDO2, TDRKH, TDRP, TEF, TEK, TENM2, TENM3, TENM4, TF, TFAP2A, TFAP2B, TFCP2L1, TGFA, TGFBI, TGM5, THSD4, THSD7A, THY1, TIAM2, TIMP3, TLCD3A, TLL2, TM4SF1, TM7SF3, TMC1, TMCC1, TMCC2, TMEM100, TMEM132B, TMEM132D, TMEM132E, TMEM147, TMEM154, TMEM156, TMEM163, TMEM171, TMEM178B, TMEM185B, TMEM200A, TMEM215, TMEM220, TMEM26, TMEM260, TMEM47, TMEM54, TMEM59L, TMEM71, TMEM98, TMIE, TMT1A, TMTC1, TMTC4, TNFAIP2, TNFRSF10B, TNFRSF10D, TNFRSF11B, TNFRSF12A, TNFRSF21, TNFSF4, TNFSF9, TNS1, TOX, TOX2, TP53I11, TP63, TPH1, TPP1, TRIL, TRIM38, TRIM55, TRIM67, TRIM9, TRNP1, TRPC3, TSHZ1, TSLP, TSPAN18, TSPYL5, TSTD1, TTC12, TTC28, TTN, TTYH2, TUBA1C, TUFT1, TWIST1, TWIST2, TYMP, UAP1, UBASH3B, UBE2QL1, UBE2S, UGT8, UNC13A, UNC5B, UNC5D, USP51, USP9Y, UTY, VASN, VAV3, VCAM1, VEGFC, VILL, VIT, VNN2, VPS35L, VSNL1, VWA1, VWA5A, VWA5B2, VWDE, WASF3, WASHC2C, WDR26, WDR49, WFS1, WIPF3, WLS, WNK2, WNT10A, WNT5A, WNT7A, WSCD1, XAF1, XK, XKR5, XYLT1, YIF1B, ZBTB20, ZBTB7C, ZC3HAV1L, ZCCHC24, ZDBF2, ZDHHC14, ZDHHC21, ZFP2, ZFP36L2, ZFP69, ZFY, ZIC3, ZMAT1, ZMAT3, ZNF117, ZNF135, ZNF148, ZNF208, ZNF233, ZNF257, ZNF329, ZNF334, ZNF347, ZNF385D, ZNF423, ZNF436, ZNF454, ZNF469, ZNF488, ZNF501, ZNF521, ZNF560, ZNF572, ZNF596, ZNF618, ZNF626, ZNF676, ZNF679, ZNF695, ZNF697, ZNF703, ZNF706, ZNF717, ZNF727, ZNF728, ZNF804A, ZNF98, ZSCAN1, ZSCAN18, ZYG11A
Column: 41467_2020_16786_MOESM8_ESM.xlsx-DEG_G14-G179-gene
Caption: published48,49 human GSC lines derived from patient tumors. Two classical/proneural lines were chosen—GSC line **5**  Supplementary Data 5

Genes (347): FYRD1, IFT54, MACO1, NECTIN1, NUDT4, NXPH2, NYAP1, NYAP2, OCRL, OPCML, OPTN, OSBPL1A, OTUD7A, P2RX6, P2RX7, PABPC1L2A, PABPC1L2B, PAFAH1B1, PAFAH1B2, PAIP2, PAIP2B, PAK3, PAK5, PAQR4, PARG, PARM1, PCDHA1, PCDHAC2, PCLO, PCMT1, PCSK2, PCSK6, PDE1A, PDE8B, PDK3, PDZD7, PELI3, PEX5, PEX5L, PGBD5, PGRMC2, PGS1, PHACTR1, PHYHIPL, PIK3CB, PIK3R3, PITHD1, PLCB1, PLCL1, PLCL2, PLCXD2, PLCXD3, PLEKHA5, PLEKHM3, PLPP7, PLS1, PLXNA4, PLXNC1, PNMA3, PPFIA2, PPIP5K1, PPM1E, PPM1H, PPME1, PPP1R12B, PPP1R21, PPP1R3E, PPP1R3F, PRDM10, PRDM8, PREPL, PRKACB, PRKCE, PRKCQ, PRKCZ, PRKN, PRPS1, PRR5L, PRRT3, PRSS12, PRUNE2, PTPRD, PTPRK, PTPRT, RAB11FIP4, RAB11FIP5, RAB27B, RAB33A, RAB39B, RAB3A, RAB3C, RAB3GAP1, RAB6B, RAB9B, RABEP1, RABGAP1L, RAD23B, RAI2, RALGPS1, RALYL, RANGAP1, RAP1GDS1, RAPGEF2, RAPGEF5, RASAL1, RASAL2, RASGEF1C, RASGRF1, RBM11, RCAN2, REEP1, REEP2, REEP5, RELL2, REPS2, REXO4, RGMB, RHBDL2, RHBDL3, RHO, RICTOR, RIMKLA, RNF112, RNF150, RNF168, RNF220, RNMT, ROGDI, RPGRIP1L, RPS6KA6, RPS6KC1, RTL4, RTN1, RTN3, RTN4, RTP1, RUFY2, RUFY3, RUSC2, SAFB, SAMD12, SATB1, SATL1, SBK1, SCAMP5, SCN1A, SCN2A, SCN2B, SCN3A, SCN3B, SCRN3, SEC14L5, SEC61A2, SECISBP2L, SEMA4D, SERAC1, SERINC1, SERINC3, SEZ6L2, SGPP2, SGSM1, SH3BGRL2, SH3GL2, SH3GL3, SHANK2, SIAH3, SIDT1, SKIC3, SLC12A1, SLC12A5, SLC22A15, SLC22A17, SLC24A2, SLC25A4, SLC25A44, SLC27A4, SLC38A1, SLC44A1, SLC44A5, SLC45A1, SLC45A2, SLC4A8, SLC4A9, SLC6A15, SLC6A5, SLC7A14, SLC7A4, SLC9A6, SLC9B2, SLCO1A2, SLCO3A1, SLITRK1, SLITRK5, SLU7, SNAP91, SNX25, SNX30, SOCS7, SORCS3, SPATA2, SPHKAP, SPNS2, SPOCK1, SPTAN1, SPTBN4, SQLE, SRC, SRCIN1, SRGAP3, SRPK2, SSBP3, SSTR2, ST18, STAM, STMN2, STMN4, STON1, STOX2, STRBP, STXBP1, STXBP5L, SULF1, SULT4A1, SURF6, SV2A, SVOP, SYBU, SYN3, SYNDIG1, SYNGR3, SYNJ1, SYP, SYT1, SYT13, SYT15, SYT3, SYT4, TAF4B, TARS3, TBC1D10B, TBC1D9, TCEAL2, TCEAL3, TCEAL6, TCOF1, TDRKH, TERF2IP, TFDP2, TGOLN2, TMCC2, TMCC3, TMEFF1, TMEFF2, TMEM130, TMEM139, TMEM151A, TMEM163, TMEM169, TMEM179, TMEM25, TMEM35A, TMEM38A, TMEM63C, TOX2, TP53TG5, TPPP, TPPP3, TPRG1L, TRAPPC10, TRIM2, TRIM23, TRIM36, TRIM37, TRIM41, TRPC5, TRPV6, TSPAN1, TSPYL4, TSR2, TTBK2, TTC3, TTLL11, TTLL5, TTLL7, TUBB4A, TUBG2, TULP4, UBE2E2, UBE2O, UBE2Z, UBE4B, UBQLN1, UBQLN2, UBR3, UCHL1, UCHL5, UGT8, UNC80, USH2A, USP20, USP22, USP27X, USP31, USP32, USP35, USP5, UVRAG, VAMP1, VAPB, VEPH1, VIPR2, VPS13A, VPS13D, VPS26B, VPS35, VPS53, VSTM5, WBP2, WDPCP, WDR47, WDR7, WNK1, WNK2, WNT3, XK, XKR4, YEATS2, YPEL2, YPEL4, ZBTB4, ZC3H12B, ZC4H2, ZCCHC18, ZDHHC14, ZDHHC22, ZEB2, ZER1, ZFP41, ZFP90, ZFPM2, ZFYVE27, ZFYVE9, ZNF233, ZNF248, ZNF25, ZNF37A, ZNF488
Column: 41467_2020_16786_MOESM7_ESM.xlsx-GBM_DGCA_genes-Gene2
Caption: as well those implicated in endocytic and vesicular transport (Fig. 3a–c and Supplementary Data **4**)  Supplementary Data 4

Genes (344): MACO1, NECTIN3, NSD3, NUDT11, NUDT16, NXPH1, OAT, OCRL, OGFOD1, OPTN, OR52E2, OR8K1, OTUD1, OTUD7A, OXCT1, P2RY12, P2RY13, PAFAH1B1, PAFAH1B2, PAIP2, PAIP2B, PAM, PANX2, PAQR6, PCDH11X, PCDH11Y, PCDH7, PCDHA7, PCSK6, PCYOX1, PDE1A, PDE8A, PDK3, PEF1, PEG3, PFKP, PFN2, PHYHIPL, PI16, PIGX, PIK3C2G, PIK3CB, PIK3R1, PIM2, PITHD1, PITPNA, PLA2G4C, PLCB1, PLCB4, PLCL1, PLCXD2, PLCXD3, PLEKHA5, PLEKHD1, PLEKHM3, PLP1, PLXDC2, PLXNA4, PLXNC1, PNMA1, PNMA8A, POLR2M, POU6F1, PPM1A, PPP1R12B, PPP1R14D, PPP1R21, PPP5C, PPTC7, PRDM2, PRICKLE2, PRKAA2, PRKACB, PRKAG2, PRKG2, PRLHR, PROX1, PRPS1, PRPS1L1, PRR15, PRR5L, PRRG1, PRUNE2, PSIP1, PTBP2, PTCH2, PTK2, PTP4A2, PTPN4, PTPRD, PTPRK, PTPRT, PUM1, PXK, RAB14, RAB27B, RAB37, RAB3GAP1, RAB6A, RAB6B, RAB6C, RABEP1, RAD23B, RALGPS1, RALGPS2, RANBP2, RANBP6, RAP2A, RAPGEF2, RAPGEF6, RASGRF1, RASGRP1, RBM11, RC3H2, REEP5, RELN, REPS2, RET, RFC5, RHPN1, RICTOR, RLIM, RND1, RND2, RNF11, RNF111, RNF13, RNF207, RNF39, RNMT, ROBO2, RPE65, RPRD1A, RPRM, RPS6KA6, RRAGA, RRAGB, RSPO3, RTL4, RTL9, RTN1, RTN3, RUFY2, RUFY3, RUNX1T1, SACS, SAP18, SATB1, SCCPDH, SCD, SCN4B, SCOC, SECISBP2L, SELENOP, SELL, SELPLG, SEMA4D, SEMA6A, SERINC1, SERINC3, SERPINA11, SESN1, SESTD1, SGCG, SGSM1, SH3BP1, SH3GL2, SH3TC2, SHANK2, SHOC2, SIDT1, SIRT2, SKP1, SLC11A2, SLC12A1, SLC17A5, SLC24A4, SLC25A46, SLC30A9, SLC35B4, SLC35E4, SLC38A1, SLC44A1, SLC6A9, SLC7A1, SLC8A1, SLC9A6, SLCO1A2, SLITRK3, SLITRK5, SMAD7, SMAP1, SMAP2, SNRPN, SNX25, SNX30, SNX7, SORCS3, SORD, SORL1, SORT1, SPHK2, SPHKAP, SPIN1, SPOCK2, SPTAN1, SPTLC2, SRGAP3, SRPK2, SSTR1, SSTR2, ST3GAL6, STAB2, STAG3, STAM, STON1, STON1-GTF2A1L, STOX2, STRBP, STX17, STX7, SULF2, SUMO3, SVIP, SYBU, SYNM, SYNPO2, SYT15, SYT6, SZT2, TAF13, TAGAP, TAL1, TANC2, TBC1D12, TCEAL2, TCEAL3, TCEANC2, TCFL5, TCHH, TCP10L, TESK2, TET3, TEX30, TF, TFDP2, TFDP3, THAP10, TIAM1, TIGD2, TIPE3, TKTL2, TLE4, TLN2, TM6SF1, TMC6, TMCC3, TMEFF2, TMEM236, TMEM38A, TMEM59L, TMEM63A, TMEM65, TNFRSF21, TNFSF18, TOX2, TP53TG5, TPRG1L, TRAK2, TRAPPC3, TRAPPC8, TRIM2, TRIM32, TRIM37, TRIM44, TRPC5, TSEN15, TSHZ2, TSNARE1, TSPAN5, TSPAN8, TSPYL4, TSR2, TTBK2, TTC24, TTLL11, TTLL5, TTYH2, TUBG2, TUBGCP4, TUSC1, TYW3, UBA2, UBE2G1, UBE4B, UBLCP1, UBQLN1, UBQLN2, UBR3, UCHL5, UGT8, UNC5D, UPF2, URI1, USH1C, USP20, USP32, USP33, USP35, USP48, USP54, VAPB, VEPH1, VPS11, VPS13D, VPS8, VWC2, WAC, WASL, WDR47, WDR7, WDR82, WNK1, WNK2, WNT3, WNT9B, YLPM1, YPEL2, YPEL5, YRDC, YWHAQ, ZBTB11, ZBTB4, ZCCHC17, ZCCHC18, ZCCHC2, ZDHHC3, ZER1, ZFYVE9, ZNF189, ZNF280B, ZNF281, ZNF33A, ZNF37A
Column: 41467_2020_16786_MOESM7_ESM.xlsx-LGG_DGCA_genes-Gene2
Caption: as well those implicated in endocytic and vesicular transport (Fig. 3a–c and Supplementary Data **4**)  Supplementary Data 4

Paper: PMC7293284
